Paper: PMC11290275
Source: Rummagene, which extracts columns of genes from supplementary tables. Genes are given as human symbols even where the study used another organism, and not in the table's order.

Column: 12931_2024_2919_MOESM3_ESM.xlsx-NoPCs-gene_name
Genes (1558): AADAC AARD ABCA3 ABCA8 ABCB7 ABCC6 ABCC9 ABHD16A ABLIM1 ABLIM3 ABRAXAS1 ACACB ACADL ACBD3 ACE ACOT7 ACOX2 ACOXL ACP3 ACSL1 ACSL4 ACSM3 ACVRL1 ADAM12 ADAMTS9 ADD3 ADGRE1 ADGRE5 ADGRF5 ADGRG3 ADGRL2 ADH1B ADI1 ADIRF ADISSP ADM ADORA3 ADPRH ADSS1 AFF3 AFTPH AGER AGFG1 AGR2 AGR3 AGTPBP1 AHCYL2 AHR AIDA AIF1L AJUBA AK3 AKAP19 AKR1C1 AKR1C2 AKR1C3 AKR1C4 ALCAM ALDH2 ALDH6A1 ALOX15B ALOX5 ALPL ALPP AMN AMOTL2 AMPH ANAPC16 ANG ANGEL1 ANGPT4 ANGPTL2 ANGPTL4 ANK3 ANKRD1 ANKRD29 ANKRD65 ANTXR1 ANXA3 ANXA8 AP1M2 AP5B1 APOBR APOC2 APOL1 APOL2 APPL2 AQP1 AQP4 ARAP1 AREG ARF3 ARFGEF3 ARG1 ARG2 ARHGAP12 ARHGAP28 ARHGAP29 ARHGAP44 ARHGAP5 ARHGEF10L ARHGEF11 ARHGEF12 ARHGEF26 ARHGEF28 ARHGEF38 ARHGEF40 ARID4A ARID5B ARIH1 ARL10 ARL5A ARLN ARMH1 ARNT2 ARRB1 ARRDC3 ARSL ASGR2 ASPG ASPH ASS1 ATAD3C ATF2 ATG7 ATP13A4 ATP1B1 ATP6V1C1 ATP8A2 ATP9B AUH AUTS2 AWAT2 AXIN2 AZGP1 AZI2 AZIN1 B3GNT8 BASP1 BCAM BCAR3 BEX2 BEX3 BGN BLCAP BLMH BLTP2 BLVRA BLVRB BMI1 BMP2 BMP3 BMP4 BMP6 BNC2 BNIP3 BNIP3L BPI BRAP BSPRY BTK BTN2A2 C11orf52 C11orf96 C14orf132 C16orf54 C16orf89 C19orf33 C1R C1orf115 C1orf116 C1orf167 C1orf198 C1orf21 C1orf210 C1orf226 C2CD2L C3orf52 C4BPA C5 C7 C8orf34 C9orf152 CA4 CA8 CABIN1 CABP4 CACHD1 CACNB3 CACNG4 CADM1 CAMK1D CAMKK2 CAPN8 CARD9 CAV1 CAV2 CAVIN1 CAVIN2 CBLC CBX1 CCDC141 CCDC8 CCDC85A CCDC9B CCIN CCL23 CCL24 CCN1 CCNC CCND1 CCND3 CCNG1 CCNJL CD163 CD177 CD274 CD2AP CD300E CD34 CD4 CD40 CD58 CD74 CD83 CD86 CD9 CD99L2 CDC50B CDH11 CDK8 CDKL2 CDV3 CEACAM6 CEBPD CECR2 CELF1 CELF2 CEMIP CEMIP2 CEP170 CEP57 CEP68 CEP70 CERS2 CFI CFL1 CFL2 CFTR CGN CGNL1 CH25H CHEK2 CHIA CHKA CHPT1 CHRNA1 CHST15 CIITA CKB CLBA1 CLDN18 CLDN4 CLIC3 CLIC5 CLMB CMTM4 CMTM8 CNKSR1 CNKSR3 CNN3 CNOT12 CNR1 CNTN1 CNTN6 COBL COBLL1 COL12A1 COL17A1 COL18A1 COL1A2 COL27A1 COL3A1 COL4A1 COL4A2 COL4A3 COL4A4 COL8A1 COLGALT1 COPS2 CORIN COTL1 CPM CRB3 CREB3L1 CREBL2 CREG1 CRIP1 CRISP3 CRISPLD2 CRTAC1 CRYAB CSDE1 CSF1 CSF3R CSGALNACT2 CSK CSMD2 CST3 CST6 CTCF CTTN CTXND1 CUX1 CX3CR1 CXCL17 CXCR1 CXCR4 CYB561D1 CYB561D2 CYB5A CYB5R2 CYB5R4 CYBRD1 CYP1B1 CYP2B6 CYP4F3 CYRIB CYSLTR1 CYTIP DAAM2 DAB2IP DAGLA DAPP1 DAZAP2 DBNDD1 DBT DCAF4L1 DCAF6 DCBLD2 DCC DCLK1 DCN DCSTAMP DCTN4 DDAH1 DDIAS DDIT4 DDO DDR1 DDX21 DDX50 DEFA1B DEFA3 DENND10 DENND3 DEPP1 DEPTOR DIAPH1 DISP2 DLC1 DLL4 DMBT1 DMKN DMTN DNMBP DNMT3A DOK4 DPH3 DPH5 DPYD DSG2 DSTN DTX4 DUOX1 DUOXA1 DUSP16 DYM EAF1 ECSCR EDIL3 EDNRA EDNRB EEF1A1 EEF1G EFEMP1 EFNA1 EFNA5 EFNB2 EFS EGFR EHBP1 EHBP1L1 EHD2 EHF EIF1 EIF1AX EIF1B EIF2S3 EIF3E EIF3F EIF3H EIF4A2 EIF4B EIF4E ELAPOR2 ELFN2 ELL2 ELN EMP2 EPB41 EPB41L5 EPC2 EPCAM EPDR1 EPHB4 EPS8 EPS8L2 ERBB2 ERBB3 ERGIC1 ERICH1 ESAM ESRP1 ESRP2 ESYT3 ETHE1 ETS2 ETV1 ETV4 ETV5 EVA1A EVA1B EVI2A EVL EVPL EVPLL F11 F13A1 F2RL1 F5 FA2H FAH FAIM2 FAM107A FAM114A1 FAM117B FAM167A FAM174B FAM20A FAM219B FAM78A FANCA FASN FAT1 FAXC FBLN5 FBP1 FBXO16 FBXO38 FBXO6 FCGR1A FCRL1 FCRL2 FEM1C FERMT2 FFAR3 FFAR4 FGA FGD5 FGF18 FGF7 FGFBP1 FGFBP2 FGFR2 FGFR3 FGG FHDC1 FHIP1A FHIP1B FIGN FILIP1 FKBP15 FKBP5 FLOT2 FLRT2 FLRT3 FLT3 FMN1 FMNL1 FMNL3 FMO2 FMO5 FMOD FNBP1L FNDC4 FNIP1 FNIP2 FOXA1 FOXA2 FOXO3 FOXP2 FOXQ1 FREM2 FRMPD1 FSTL1 FXR1 FZD2 FZD5 G0S2 GAB1 GAB2 GADD45B GAL3ST4 GALNT12 GALNT15 GALNT18 GALNT3 GALNT5 GALNT6 GAREM1 GASK1B GATA6 GBGT1 GCLC GCLM GEM GFPT2 GGA2 GGTLC1 GIT1 GJA1 GKN2 GLI3 GLIPR2 GLS2 GLTPD2 GLUL GNAQ GNG7 GOLGA4 GOLPH3 GOLT1A GPC3 GPCPD1 GPHN GPM6A GPR132 GPR153 GPR160 GPR161 GPR183 GPR39 GPR85 GPRC5C GPRIN2 GRAMD2A GRB7 GRHL2 GRK6 GSR GSTA4 GSTK1 GSTO2 GTF2H1 GTPBP8 GUCY1A1 H1-0 H2AC18 H2AC19 H2AC6 H6PD HAS1 HAS3 HCK HCST HGF HHIP HIC2 HID1 HIF1A HIF3A HK2 HK3 HLA-DMA HLA-DPA1 HLA-DPB1 HLA-DQB2 HLA-DRA HLA-DRB1 HMGA1 HMOX1 HNF1B HOMER3 HOOK1 HOPX HOXD1 HPGDS HPN HRH2 HSD17B4 HSD17B6 HSD3B7 HSDL2 HSPB6 HSPB8 HSPD1 HSPG2 HTRA1 HTT HUNK HVCN1 HYAL1 ID1 ID4 IDH1 IFITM2 IGFBP4 IGFBP6 IGFBP7 IGSF3 IGSF8 IL10 IL12RB1 IL16 IL18R1 IL1R1 IL1R2 IL2RA IL2RG IL33R IL34 IL6ST IMPA2 IMPDH1 IMPDH2 ING3 INMT INPP4A INPP5A INTS6 IQCJ-SCHIP1 IQSEC1 IQSEC2 IRAG1 IRAK3 IRF9 IRS1 IRX1 IRX2 IRX3 IRX5 IRX6 ITGA5 ITGA9 ITGAL ITLN2 ITPKB ITPKC ITPRID2 IYD JADE3 JAML JARID2 JCAD JCHAIN JDP2 JPH1 JPH4 KALRN KANK1 KANK2 KCNA3 KCNJ11 KCNJ15 KCNJ8 KCNK6 KCNN3 KCNQ3 KCNS3 KCTD12 KCTD14 KCTD17 KCTD3 KDF1 KHDRBS3 KHNYN KIAA1217 KIF12 KIF16B KIRREL1 KITLG KLB KLF15 KLF5 KLF8 KLF9 KLHDC2 KLHL14 KLHL2 KLHL23 KLHL24 KLHL8 KLK11 KLK13 KLRF1 KLRG2 KPNA3 KPNA4 KPTN KRT18 KRT19 KRT23 KRT7 KRT8 KSR2 LAD1 LAMA3 LAMA4 LAMA5 LAMB3 LAMC1 LAMC2 LAMP3 LAPTM4B LARP1B LAT2 LDHD LEP LGALS3 LGALSL LGI3 LHFPL6 LIFR LILRA1 LIMCH1 LIMK1 LIMS1 LIPC LIPH LMO3 LMO7 LMTK1 LMTK3 LNX2 LOC102723407 LPCAT1 LPCAT4 LPXN LRATD2 LRCH2 LRG1 LRIG3 LRP3 LRP5 LRP6 LRRC36 LRRC75A LRRK2 LRRN4 LSP1 LSR LST1 LTA4H LTAP1 LTBP2 LTF LURAP1L LY86 LYPD5 LYVE1 LZTS3 MACROD2 MACROH2A1 MAFB MAFF MAGI1 MAGI3 MAL2 MALL MAML3 MAN1B1 MAN2B1 MANSC1 MAOA MAP2 MAP4 MAP4K1 MAP4K4 MAPK14 MARCKS MARVELD2 MAST2 MATCAP1 MBIP MCEMP1 MCM5 MCTP2 ME2 MECOM MED26 MEGF11 MERTK MEST MET METAP2 MFGE8 MFSD2A MGAM MGAT3 MGP MGST3 MINK1 MIOS MKNK2 MLXIPL MMP2 MMP24 MMP25 MMP28 MMP8 MOB3C MON1B MPO MPP1 MRFAP1 MRPS27 MRTFA MS4A15 MSI1 MSLN MT-ATP6 MT-ATP8 MT-ND1 MT-ND3 MT-ND4L MT-ND6 MTCL2 MTMR2 MTSS1 MTUS1 MUC1 MUC21 MUCL1 MUCL3 MXD1 MXI1 MXRA8 MYADM MYC MYD88 MYH10 MYH14 MYL9 MYLIP MYLK MYO15A MYO1B MYO1D MYO1G MYO5C MYRF MZB1 N4BP1 NAPSA NATD1 NCKAP1 NCKAP1L NCKAP5 NCMAP NDNF NEBL NECAB1 NECTIN1 NEDD4L NEDD9 NETO2 NEU3 NEURL2 NFAM1 NFIB NFIX NHEJ1 NHSL1 NIM1K NIPAL4 NIPSNAP2 NKX2-1 NLRP1 NLRP3 NLRP6 NLRX1 NMD3 NOP9 NOTCH3 NOTUM NPL NPM1 NPNT NPR1 NPR3 NR0B2 NRG1 NRTN NT5DC1 NT5DC2 NT5E NTM NTN4 NTSR1 NUDT16 NXF1 NXN OAT OBSL1 OCLN ODAM OLA1 OLAH OLFM4 OLFML2B OR4F5 OR52K1 OR8G5 ORAI2 ORM1 OSCAR OSMR OVCH2 P2RX1 P3H1 P3H2 P4HA3 PABPC1 PABPC4 PALM2AKAP2 PALM3 PANX2 PAPSS2 PARD3 PARD6B PARM1 PAWR PBX1 PCBP2 PCDHA1 PCDHA10 PCDHA11 PCDHA12 PCDHA13 PCDHA2 PCDHA3 PCDHA4 PCDHA5 PCDHA6 PCDHA7 PCDHA8 PCDHA9 PCDHAC1 PCDHAC2 PCED1B PCSK2 PCSK6 PCSK7 PDE4C PDE4D PDGFRA PDHX PDK4 PDLIM1 PDLIM3 PDPN PDS5A PDS5B PDZD2 PDZK1IP1 PEAK3 PEBP4 PEG10 PELI1 PELI2 PER1 PEX14 PFKFB3 PFKM PGC PGM5 PHC2 PHF3 PHKB PHLDB2 PHLPP2 PHOSPHO1 PHYHD1 PI3 PID1 PIEZO1 PIGR PIK3IP1 PIK3R1 PIK3R5 PILRA PIM3 PIP4P2 PIP5K1B PIPOX PITPNM3 PKHD1L1 PKP2 PKP3 PKP4 PLA2G12B PLA2G1B PLA2G2A PLA2G3 PLA2G4F PLA2G7 PLAUR PLCL1 PLD2 PLEC PLEKHA7 PLIN2 PLIN5 PLLP PLOD2 PLPP3 PLPPR1 PLPPR2 PLS1 PLS3 PLXNC1 PNKD PNMA2 PNPLA6 PON3 POT1 POU2F3 PPA1 PPARD PPL PPM1A PPM1B PPM1D PPM1M PPP1R14C PPP1R1B PPP1R9A PPP2R2A PPP4R4 PRCP PRDM16 PRELID3B PREX2 PRG4 PRKAG2 PRKCE PRKCI PRKCZ PRKD1 PRKG1 PRKG2 PRMT5 PROK2 PROSER2 PROX2 PRR15L PRR16 PRR36 PRRX1 PRSS16 PRSS8 PRTG PRTN3 PSD4 PSENEN PSME2 PSORS1C1 PTEN PTK7 PTP4A1 PTP4A3 PTPN13 PTPN14 PTPN21 PTPN6 PTPRF PTPRG PTPRK PTPRU PTTG1IP PUS7 PXK PXN PYCR1 PYGO1 QKI QPCT RAB17 RAB25 RAB3D RAB3IL1 RAB3IP RAB5A RAB7B RABGGTA RAC2 RAD23B RADIL RAI14 RAI2 RANBP9 RAP1GAP RAPGEF4 RAPGEF5 RARRES2 RASAL2 RASD1 RASEF RASGRF1 RASGRP2 RASL12 RASSF10 RASSF2 RASSF9 RBFOX2 RBM27 RBPMS RCAN1 RCC1 RCC2 RCOR3 RDH5 RDX REEP5 REPS2 RETREG1 RETREG3 RGL1 RGN RGS12 RGS2 RHBDD2 RHOBTB1 RIMS4 RIPK3 RIT1 RLN3 RNASE4 RND1 RNF128 RNF138 RNF141 RNF144A RNF144B RNF145 RNF180 RNF43 ROCK1 ROR1 RORB ROS1 RPL10A RPL23A RPL41 RPL5 RPL7 RPL9 RPLP0 RPS12 RPS3A RPS6 RPS6KA1 RPS6KA2 RPS6KA6 RPS7 RRAS2 RSL1D1 RSRP1 RSU1 RTCA RTKN RTKN2 RTN1 RTN2 RTN4RL1 RTN4RL2 RTP4 RUNX1T1 RXRA RXRG RYBP S100A14 S100A3 S100A4 S1PR5 SAA1 SAA2 SACK1E SALL2 SAMD4A SAMD5 SAMM50 SAMSN1 SANBR SAP30 SAT1 SCD5 SCEL SCGB3A2 SCHIP1 SCIMP SCIN SCN1A SCN8A SCNN1A SCNN1B SCNN1G SCTR SDC1 SDC4 SDR16C5 SEC14L4 SEC14L6 SEC24A SELENBP1 SELENON SELENOP SELL SEMA3B SEMA4G SEMA5A SEMA6D SERBP1 SERP1 SERPINA1 SERPINA9 SESN1 SEZ6L2 SFN SFRP5 SFTA2 SFTPA2 SFTPC SFXN3 SGCE SGPP2 SGSM3 SH2D3C SH3BGRL2 SH3D19 SH3GL2 SH3PXD2B SH3RF1 SH3RF3 SH3YL1 SHANK2 SHC2 SHC3 SHE SHH SHISA2 SHMT1 SHROOM2 SIAH2 SIGLEC10 SINHCAF SIX5 SLAIN1 SLC15A3 SLC16A4 SLC16A6 SLC1A1 SLC1A3 SLC22A3 SLC22A31 SLC25A19 SLC25A23 SLC25A37 SLC25A4 SLC25A5 SLC26A9 SLC29A3 SLC2A6 SLC30A9 SLC31A1 SLC34A2 SLC38A12 SLC39A13 SLC39A8 SLC44A1 SLC44A3 SLC48A1 SLC4A1 SLC4A4 SLC4A8 SLC5A9 SLC6A12 SLC6A14 SLC9A1 SLCO1A2 SLCO4A1 SLCO4C1 SLFNL1 SLMAP SLPI SMAD9 SMAGP SMAP2 SMARCA1 SMIM1 SMIM10L2A SMIM10L2B SMIM3 SMOC2 SNCA SNTB1 SNX18 SNX20 SNX25 SOAT1 SOD3 SORBS2 SORCS2 SOX18 SP3 SP5 SPART SPATA12 SPHK1 SPINDOC SPINK5 SPIRE2 SPN SPNS2 SPON2 SPOP SPP1 SPRED2 SPRY1 SPRY2 SPRY4 SPTBN1 SRC SREBF1 SRGAP1 SRGAP2B SRP72 SRPK2 SRPX SSMEM1 ST3GAL2 ST6GALNAC3 ST6GALNAC6 STAB1 STAC3 STAM STARD13 STAT2 STEAP4 STIMATE STING1 STK32A STRADB STX11 STX3 STXBP1 STXBP6 SULT1B1 SULT2B1 SUSD2 SUSD4 SWAP70 SYBU SYDE1 SYT15 SYTL1 TAB2 TACC2 TAFA5 TAGLN2 TAMALIN TANC1 TAPBP TAPBPL TAS1R3 TBC1D10C TBC1D14 TBC1D16 TBC1D2B TBC1D4 TBC1D8 TBK1 TBX2 TBXAS1 TCEAL2 TCEAL9 TCF12 TCIM TDP2 TEAD1 TEAD2 TEAD3 TEAD4 TENT5B TES TEX2 TFAP2C TFPI TGFB1I1 TGFBI THAP12 THSD4 THSD7A TIMP3 TIMP4 TINCR TLCD3A TLK1 TLK2 TLR2 TLR4 TLR5 TM4SF1 TMC6 TMCO2 TMED2 TMEM100 TMEM108 TMEM125 TMEM127 TMEM139 TMEM163 TMEM183A TMEM25 TMEM273 TMEM39A TMEM54 TMEM64 TMEM74B TMEM92 TMEM98 TMIGD3 TMPRSS2 TMT1A TMT1B TNF TNNC1 TNNI1 TNS2 TOM1L1 TOMM20 TOP1 TOP6BL TP53BP2 TP53I11 TPST1 TRAF4 TRIM2 TRIM21 TRIM58 TRIM71 TRPV2 TSC22D3 TSEN2 TSEN34 TSHZ3 TSPAN12 TSPAN13 TSPAN15 TSPAN32 TSPAN7 TTC39A TTC7A TTC9 TTYH3 TUBA1B TUBB3 TUBB6 TWF1 TWIST2 TYRO3 UBAP1 UBE2E1 UBE2Q2 UBE2R2 UBTD1 UCHL1 UIMC1 UNC5B UPK3B USP15 USP44 USP53 USP54 VAC14 VASH1 VAV1 VAV3 VCAN VCL VEPH1 VMO1 VPS37C VSTM4 VWA1 VWA7 WAC WARS1 WASF3 WDFY4 WDR26 WDR43 WDR72 WIF1 WIPI1 WNT3 WNT3A WNT5A WNT7A WNT7B WTAP WTIP WWC1 WWC2 WWTR1 YAP1 YBX3 YPEL3 YWHAH ZBED3 ZBTB16 ZBTB3 ZBTB47 ZBTB7C ZC3H15 ZDHHC20 ZFAND1 ZFAND6 ZFP36L1 ZFP91 ZFTA ZHX2 ZNF22 ZNF267 ZNF277 ZNF33B ZNF385B ZNF462 ZNF467 ZNF608 ZNF664 ZNF703 ZNF704 ZNF750 ZNFX1 ZNRF3 ZZZ3

Column: 12931_2024_2919_MOESM3_ESM.xlsx-3PCs-gene_id; 12931_2024_2919_MOESM3_ESM.xlsx-3PCs-gene_name
Genes (58): ACACB ACSL1 AGFG1 ANXA2 ARMC8 AZI2 BACC1 C2CD5 CCDC88A CEP170 COTL1 DAAM2 EFCAB10 EML4 ENOSF1 ETS2 FAM89B GOLGB1 IL1R2 IRAK3 JMJD1C KIF16B LAMB1 LTB LUC7L2 MAN2A2 MMP19 NAPSA NKX2-1 PAK1 PCF11 PDE8A PEA15 PGC PHC2 PRPF38B PTBP2 RASA1 RREB1 SFTPA2 SFTPC SLC11A1 SLC19A2 SLC38A2 SMAD4 SOD3 THUMPD2 TMEM39A TRIM22 TUBA1A WARS1 WDR59 ZCCHC2 ZMYM2 ZMYM6 ZNF333 ZNF654 ZNRD2

Column: 12931_2024_2919_MOESM5_ESM.xlsx-3PC-gene_HGNC
Genes (646): ABCC5 ABHD12 ABHD2 ABL2 ABR ACACA ACP1 ACSS2 ACTN4 ADAM8 ADAMTSL1 ADCYAP1R1 ADD3 ADGB ADGRG2 AFF3 AGAP1 AGAP3 AGK AGTR1 AKAP13 AKAP9 ALK ALOX5 ALPK2 AMOTL2 AMPD3 ANGPT4 ANK1 ANK2 ANKDD1B ANKRD11 ANO1 ANXA2 AOAH AOPEP AP4S1 ARHGAP26 ARHGAP30 ARHGAP35 ARHGAP45 ARHGEF28 ARID1B ARID5A ARID5B ARMH1 ARNT2 ASAP1 ASAP2 ASB2 ASB4 ASPSCR1 ASTN1 ATF6 ATF6B ATG10 ATG14 ATG2B ATOSA ATOX1 ATP11A ATP2B2 ATXN1 ATXN7L1 BABAM2 BACH2 BAIAP2 BATF BCAS1 BCL11A BCL2 BCL2L11 BCL9 BEND6 BEST3 BFAR BICRAL BIN2 BMP4 BNC2 C1QTNF2 C3orf62 C9orf152 CA12 CABCOCO1 CACNA1B CACNA1C CACNA1I CACNB4 CAPN2 CAPZB CARD9 CCBE1 CCDC141 CCDC28B CCDC8 CCDC88B CCDC88C CCKAR CCM2 CCN1 CCN4 CD2 CD247 CD38 CD44 CD53 CD69 CD80 CDH13 CDH23 CDH3 CDHR2 CEBPG CELF2 CELF4 CFAP74 CFAP95 CHCHD6 CHD7 CHID1 CHST11 CHSY1 CILK1 CLASP1 CLIC6 COBL COL18A1 COL23A1 COL25A1 CORO1C CPAMD8 CPNE1 CPNE5 CPXM2 CRACD CRB2 CRISPLD2 CRTAM CTIF CTNNA1 CTNNA2 CTNNAL1 CTNNBIP1 CTTNBP2 CUX1 CXCR2 CYP27A1 CYP2S1 CYP7B1 CYSTM1 DAAM1 DAB2IP DAPP1 DCAF6 DCC DDAH2 DEDD2 DEF6 DEFB116 DENND3 DENND4B DERA DGKZ DHCR24 DHRS2 DLC1 DLK2 DNM2 DNMT3A DOCK2 DOCK5 DOCK6 DOK6 DPP10 DRICH1 DROSHA DYNLT5 ECE1 EDEM2 EGF EGFL6 EHF EIPR1 ELL ELOVL5 EMP2 ENGASE EPAS1 EPHA10 ERC1 ERC2 ETF1 EXTL3 FAM107B FAM110B FAM13C FAM53A FANCA FBRSL1 FBXL18 FBXW11 FCHO1 FERMT3 FGF18 FGFR2 FGGY FLI1 FMNL1 FMO1 FNBP1 FNDC3B FOXP1 FRMD4A FUT8 FXN GALNT1 GALNT18 GALNT2 GAN GAPVD1 GAS7 GCNT3 GDF6 GJC2 GK5 GLG1 GLI3 GLIPR1 GNA11 GNAO1 GNG7 GPR107 GPR132 GPR78 GRAMD1B GRAMD1C GREM2 GRIK4 GRIP1 GRK2 GRK5 GRN GSAP GSTA3 GSTO1 GYPC H6PD HADH HCLS1 HDC HEATR5B HECW2 HIVEP3 HLCS HOXA2 HPCAL1 HYDIN ICA1 IFT81 IGFBP7 IKZF3 IL15RA IL22RA2 IL23A IL31RA IL4R INPP4A INPP5A INPP5B INPP5D IRS1 ITGB2 ITGB3BP ITGB6 ITGBL1 JAK3 JARID2 KALRN KCNE1 KCNK2 KCNS3 KDM2B KIF13B KIF21B KIF26A KIRREL1 KLF6 KLHDC4 KLHL1 KLRD1 KRT83 KRTAP5-11 KSR1 LAPTM4B LAPTM5 LCE2D LCTL LDLRAD1 LHX6 LIMA1 LIMCH1 LMAN2L LMO7 LMTK2 LNX2 LPAR3 LPCAT1 LPP LRFN2 LRMDA LRRC31 LSAMP LSP1 LSS LYPD8 LYSMD4 M1AP MAD1L1 MAFK MAG MAGI1 MAML2 MAML3 MAP1LC3B2 MAP3K5 MAPK10 MAPKAP1 MAST4 MATN2 MBD2 MCFD2 MCUB MFHAS1 MGAT1 MGAT5 MICAL2 MIER1 MKLN1 MLN MMRN2 MN1 MOSMO MRPS27 MTCL1 MTURN MVB12B MX2 MXD4 MYH9 MYL4 MYO15A MYO16 MYO1B MYO1F MYO5B NADK NALF1 NAV2 NCK2 NCOR2 NDRG4 NEDD4L NEDD9 NEK6 NEMP2 NEO1 NEU3 NFIX NHSL1 NIBAN1 NINJ2 NLRC4 NLRP1 NOD1 NOP58 NOTCH1 NPHP4 NPY NRG1 NRXN3 NSMCE2 NT5C3A NT5DC1 NTM NTN1 NUDCD1 OBI1 ODAD2 OR5T1 OSBPL10 OSBPL3 OTUD7B OXR1 P2RY1 P4HB PACRG PAFAH1B1 PALM3 PALMD PAPPA PAX1 PCED1B PCSK5 PDCD1LG2 PDE1C PDGFD PEAK1 PECR PFKL PHF21A PHYHD1 PIK3CD PKD2L1 PKN2 PLAC8 PLB1 PLCB2 PLCE1 PLD4 PLGRKT PLIN2 PLXNA2 POMT2 POP4 POR POU2F2 PPARGC1B PPFIBP2 PPP1R12C PPP1R13B PPP2R1B PRDM16 PREX1 PRICKLE1 PRKAR1B PRKCZ PRKN PRORP PSIP1 PSTPIP1 PTDSS2 PTGER4 PTGS1 PTPRN2 PXK PYGM QTGAL RAB11FIP1 RAB20 RAB37 RAB40C RAB8A RAC2 RADIL RALGDS RALGPS1 RASEF RASGEF1C RASGRF1 RASSF7 RBM24 RECK RELL1 RERE RGS10 RGS12 RGS14 RIMS4 RIN2 RIPOR2 RNF166 RNF220 RNF8 ROR2 RPAP1 RPS6KA1 RPTOR RRAS2 RSBN1L RUNX1 RUNX1T1 RUNX3 RYK RYR2 SAE1 SASH1 SBNO2 SCAMP2 SCN11A SDC2 SEMA3B SERPINB2 SERTAD4 SETBP1 SEZ6L SF3B2 SGK1 SH2B3 SH3BP1 SH3BP2 SH3RF3 SHROOM3 SIAE SIGIRR SIPA1L1 SKI SLC16A3 SLC1A5 SLC22A2 SLC25A25 SLC2A1 SLC35D4 SLC37A1 SLC38A1 SLC4A1 SLC4A2 SLC6A19 SLC6A4 SLC7A7 SLC9A9 SLCO3A1 SLIT3 SMAD6 SMAD9 SMG6 SNX31 SNX9 SOCS7 SORBS3 SORCS2 SOX21 SOX4 SP140L SPAG17 SPATS2L SPIDR SPON2 SRCIN1 SSBP3 ST8SIA5 ST8SIA6 STAP2 STARD3 STAU2 STK10 STK17B STOX2 STRIP1 STX1A STXBP6 SUGP2 SULF2 SUN2 SUSD1 SVOPL SYBU SYN2 SYN3 SYT9 SYTL1 SYTL2 TACC2 TAMALIN TBC1D1 TBC1D22A TBCD TBX1 TCF7L1 TCHP TCOF1 TCTA TEK TERT TFEB TGFB1 TGFBR2 TGM6 THADA THSD7B TK1 TLL1 TLNRD1 TMC1 TMEM108 TMEM196 TMEM212 TMEM229B TMEM71 TMLHE TNFSF15 TNFSF4 TNK2 TOMM70 TOX2 TOX3 TPK1 TRABD TRANK1 TRAPPC9 TRIB3 TRIM14 TSPAN5 TUBA3C TYR UBAC2 UBE2H UBE3B UBR4 UBXN11 UNC13B UPK2 URB2 USP19 USP22 USP42 VASP VAV1 VAV3 VILL VOPP1 VPS13D VPS35L VPS50 WDFY2 WDFY4 WDR81 WDR86 WLS WNT5A WNT5B WNT7B WWP2 XRN1 ZACN ZBTB35 ZBTB40 ZC3H12D ZFHX3 ZFYVE21 ZMIZ1 ZMYND8 ZNF217 ZNF385B ZNHIT6 ZSCAN31
